Paper: PMC11681243
Gene lists read by software from the paper's tables and supplementary files (Rummagene). Names were converted to human gene symbols, whatever the organism studied; row order is not kept.

Column: 41598_2024_Article_82054.nxml-Table_2-Gene_name; 41598_2024_82054_MOESM1_ESM.pdf-3-Gene; 41598_2024_82054_MOESM1_ESM.pdf-4-Gene; 41598_2024_82054_MOESM1_ESM.pdf-5-Gene; 41598_2024_82054_MOESM1_ESM.pdf-7-Unnamed_0
Genes (10): MT-ATP6, MT-ATP8, MT-CYB, MT-ND1, MT-ND2, MT-ND3, MT-ND4, MT-ND4L, MT-ND5, MT-ND6
